Source: Rummagene, which extracts columns of genes from supplementary tables. Genes are given as human symbols even where the study used another organism, and not in the table's order.

Genes (8): BMP1 MEP1A MMP9 MEP1B MMP8 MMP14 MMP2 MMP16
Column: jbmr0026-0220.nxml--Enzyme
Caption: determined by Edman sequencing and by liquid chromatography–mass spectrometry (LC-MS/MS) and are shown in **Table 1**  The 11 Enzymes and Dpp Used to Digest the FRET PeptidesMMP-2MMP-8MMP-9Mmp-20MT1-MMPMT3-MMPKlk-4PlasminBMP1MEP1AMEP1B

Paper: PMC3179315
